Paper: PMC3684448
Source: Rummagene, which extracts columns of genes from supplementary tables. Genes are given as human symbols even where the study used another organism, and not in the table's order.

Column: v1.xml-Table_I-Transcription_Factor
Genes (22): ANKRD1 CITED2 ETS1 FOXH1 GATA4 GATA6 HAND1 HAND2 HOXA1 IRX4 JAG1 MYOCD NFATC1 NKX2-5 NKX2-6 PITX2 SALL4 TBX20 TBX5 TFAP2B ZEB2 ZIC3
